Paper: PMC4216049
Gene lists read by software from the paper's tables and supplementary files (Rummagene). Names were converted to human gene symbols, whatever the organism studied; row order is not kept.

Column: cin-suppl.1-2014-103.nxml--GENE
Caption: we found 18 potential prostate cancer drugs and 3 drugs with some established usage (**Table 3**)  Resulting drug candidates through DGC pathwayCYR61EGR1FASHDAC9HSPA5NFKB1CYP3A5
Genes (7): HDAC9, HSPA5, CCN1, EGR1, FAS, NFKB1, CYP3A5
